Paper: PMC8916912
Gene lists read by software from the paper's tables and supplementary files (Rummagene). Names were converted to human gene symbols, whatever the organism studied; row order is not kept.

Column: 11356_2022_Article_19162.nxml--Industry
Caption: industries are identified as low-carbon industries. The detailed industry classification is shown in Table. **9**  Industry classification, industry codesCoal miningS15S16S17S18S19S20S21AgricultureS23S24S26S27S29S31
Genes (13): HTR1E RPS15 RPS16 RPS17 RPS18 RPS19 RPS20 RPS21 RPS23 RPS24 RPS26 RPS27 RPS29
